Paper: PMC3059645
Source: Rummagene, which extracts columns of genes from supplementary tables. Genes are given as human symbols even where the study used another organism, and not in the table's order.

Column: fpsyt-01-00136.nxml--Cytokine
Caption: We have previously shown that tau phosphorylation at the PHF**1**  Correlation between cortical amounts of pSer396/404 tau and cytokinesBLCC5αG-CSFGM-CSFI-309EotaxinsICAMIFN-γIL-1αIL-1βIL-1raIL-2IL-3IL-4IL-5IL-6IL-7IL-10IL-13IL-12 p70IL-16IL-17IL-23IL-27IP-10iTACKCMCSFMCP-1MCP-5MIGMIP-1αMIP-1βMIP-2RANTESSDF-1TARCTIMP-1TNFαTREM-1
Genes (23): CXCL13 CXCL10 CCL17 CCL2 CCL5 IL10 IL6 IL27 CALCA CXCL9 IL1RN IL3 CSF1 IL2 IL13 IL5 CCL1 IL4 IL1B TIMP1 IL17A IL7 TREM1
